Paper: PMC12652929
Gene lists read by software from the paper's tables and supplementary files (Rummagene). Names were converted to human gene symbols, whatever the organism studied; row order is not kept.

Column: ijms-26-11043.nxml-Table_1-Gene
Genes (9): CDH1, CDH2, COL10A1, CTNNB1, LCN2, SNAI1, TIE1, TIMP1, VIM
